Paper: PMC12187435
Gene lists read by software from the paper's tables and supplementary files (Rummagene). Names were converted to human gene symbols, whatever the organism studied; row order is not kept.

Column: JNME2025-6661176.nxml-Table_2-Abbreviation; JNME2025-6661176.nxml-Table_3-Gene
Genes (12): AKT2, AKT1, FOXO1, MSTN, IL6, IGF1, CAPN2, FBXO32, IL1B, PRKAA1, FOXO3, RPS6KB1
